Paper: PMC5681259
Source: Rummagene, which extracts columns of genes from supplementary tables. Genes are given as human symbols even where the study used another organism, and not in the table's order.

Column: pone.0186669.s011.xlsx-STable_7-Unnamed_1; pone.0186669.s010.xlsx-STable_6-Unnamed_1; pone.0186669.s006.xlsx-STable_2-Unnamed_1; pone.0186669.s009.xlsx-STable_5-Unnamed_1; pone.0186669.s008.xlsx-STable_4-Unnamed_1; and 1 more
Caption: BMI for MTNR1B, ADRA2A, SLC30A8, PDX1, FEN1, G6PC2 and CDKAL1 loci (S3, S5 and **S7**)  Meta-analysis association results for glucose levels associated loci with glucose levels.Effect sizes (β) and se are given for Glucose (mmol/L).Allelic test p, be and se are shown for each single SNP.Effect sizes (β) are reported for the effect allele.Adjustments: age, sex and BMI.An inverse variance weighted meta-analysis was performed.(XLSX)  Click here for additional data file
Genes (36): ADCY5, ADRA2A, AGMO, ARAP1, CDKAL1, CDKN2A, CTNNAL1, FEN1, FOXA2, G6PC2, GCK, GCKR, GIPR, GLIS3, GLS2, GRB10, IGF2BP2, KL, LHX3, LPIN3, MAPK8IP1, MTNR1B, NR1H3, P2RX2, PCSK1, PDX1, PPP1R3B, PRKAR2A, PROX1, RREB1, SLC25A47, SLC2A2, SLC30A8, TCF7L2, VPS13C, ZBED3
